Paper: PMC6734574
Source: Rummagene, which extracts columns of genes from supplementary tables. Genes are given as human symbols even where the study used another organism, and not in the table's order.

Column: CroatMedJ_60_0361.nxml--Gene
Caption: was applied, NAFLD was significantly associated with rs2303861, located on CD82 gene (Figure 1, **Table 2**)  Leading single nucleotide polymorphisms (SNPs) associated with non-alcoholic fatty liver disease (NAFLD) identified by the allelic association test. The adjusted odds ratio (OR) and confidence interval (CI) were obtained in logistic regression analysis with an additive genetic model adjusting for age, sex, and body mass indexCD82RBPJWDPCPCCDC88CRPS19CDH23EZH2
Genes (7): RPS19 RBPJ WDPCP EZH2 CD82 CCDC88C CDH23
